Gene lists read by software from the paper's tables and supplementary files (Rummagene). Names were converted to human gene symbols, whatever the organism studied; row order is not kept.

Genes (13): ABCB1, ADRA1A, CACNA1C, CYP2D6, CYP3A4, EGFR, FYN, HTR2A, HTR2C, KCNH2, SCN1A, SCN5A, SLC6A4
Column: 13321_2022_615_MOESM1_ESM.docx-0-Gene_names
Caption: With these **1**  Additional file 1: Detailed results of the case studies of cardiac therapy and cardiotoxic drugs, as well as for CHEMBL421

Genes (13): ABCC2, CYP1A2, CYP2A6, CYP2C9, ORM1, PTGS1, SLC22A7, SLCO1B1, SLCO1B3, SLCO2B1, UGT1A1, UGT1A3, UGT1A9
Column: 13321_2022_Article_615.nxml--Gene_name
Caption: The most significant proteins obtained after this exercise are summarized in Tables 5 and **6**  Most significant proteins, which are more often downregulated by the mostDILI than the noDILI groupPTGS1UGT1A9SLCO2B1ABCC2CYP2A6UGT1A1SLC22A7CYP1A2SLCO1B3SLCO1B1CYP2C9ORM1UGT1A3

Paper: PMC9188852
